Paper: PMC7947242
Source: Rummagene, which extracts columns of genes from supplementary tables. Genes are given as human symbols even where the study used another organism, and not in the table's order.

Column: Data_Sheet_2.docx-0-Genes
Caption: genes detected in current study together with their functions and associated traits information in **Supplementary Table 2**  The potential candidate genes related to longevity and their functions  Click here for additional data file
Genes (103): EML4 MRO MYLIP CALCRL TFAP4 CDIP1 UBALD1 FBLN1 SRD5A2 XDH CORO7 GMPR GNG11 TCF3 PRSS12 GRM7 GRIA3 ME2 CALN1 SENP6 CACNA2D1 PIR VASN COX7A2L NPY1R VEGFD GAMT TCEAL1 GLIS2 PKDCC PCSK1 RAB9B CA5A MBD3 MEMO1 RPS15 NCAM1 NAF1 DNAJA3 PATZ1 NETO1 NDUFS7 UQCR11 RGS18 MORF4L2 KIR3DL2 CDADC1 ATXN10 PLP1 REEP6 PHF11 ASB11 LIMK2 DAZAP1 PIK3IP1 NDST3 ASB9 DRG1 KIR2DS1 RNF128 THOC2 FAM174C ANKS3 CIRBP PISD FCAR GUCY2F TFPI2 RIBC2 ING3 SETDB2 UBE2E1 GTF2H5 FILIP1 NR3C1 BANP NCR1 NEFL NEFM FGF10 DYNLT1 UBE2E2 QKI FNDC3A PWWP3A CTNNA3 NMRAL1 HMOX2 BET1 NXT2 TYW1 SMAD4 SERAC1 KIR2DL5A GNGT1 RAPGEF2 RPRM ELAC1 RNF185 RDH13 MGRN1 NUDT16L1 KIR3DL1
